Paper: PMC9886283 (part 204 of 238)
Gene lists read by software from the paper's tables and supplementary files (Rummagene). Names were converted to human gene symbols, whatever the organism studied; row order is not kept.

Column: Table1.XLSX-target_module_dn_symbol-Unnamed_163
Caption: Click here for additional data file
Genes (2495): A4GALT AAAS AACS AADAC AAK1 AAMP AAR2 AASDHPPT AASS AATF ABAT ABCA6 ABCC3 ABCC6 ABCD1 ABCD3 ABHD14A ABHD17B ABHD4 ABRAXAS2 ACAD10 ACAD8 ACADM ACADVL ACAN ACAP2 ACAT2 ACBD3 ACLY ACOT11 ACOT7 ACOT9 ACP1 ACSL3 ACSM3 ACTB ACTL6B ACTN1 ACTN3 ACTR10 ACTR1B ACTR3 ACTR6 ADAM17 ADAMTS9 ADAP2 ADCY1 ADCY2 ADGRB1 ADGRB2 ADH5 ADI1 ADM ADNP2 ADO ADRB1 ADSL ADTRP AFAP1 AFF4 AFG3L2 AGAP2 AGK AGO3 AGO4 AHNAK AHNAK2 AIRIM AJAP1 AK1 AK2 AKAP5 AKAP7 AKR1A1 AKR1B1 AKR7A3 ALDH3A2 ALDH3B1 ALDH4A1 ALDOA ALG5 ALG6 ALG8 ALOXE3 AMZ2 ANAPC10 ANAPC5 ANGEL1 ANGEL2 ANK3 ANKHD1 ANKMY1 ANKMY2 ANKRD27 ANKRD6 ANP32A ANP32B ANP32E ANXA3 ANXA5 ANXA7 AP1G2 AP3D1 AP4E1 AP4M1 APEX1 APH1B API5 APOBR APOD APOL3 APOOL APPBP2 APRT ARC ARCN1 ARFIP1 ARFIP2 ARGLU1 ARHGAP1 ARHGAP11A ARHGAP25 ARHGAP44 ARHGEF10 ARHGEF16 ARHGEF4 ARIH2 ARL15 ARL5A ARL6IP1 ARL6IP4 ARMCX1 ARMCX2 ARMCX4 ARMCX6 ARPC1B ARPC4 ARPC5L ARPP19 ARRB2 ARSJ ASCC2 ASCC3 ASF1B ASNSD1 ASPA ASPM ASS1 ASXL1 ATF1 ATG2A ATG3 ATG9A ATMIN ATN1 ATOSB ATP1B1 ATP2A2 ATP2B2 ATP2B4 ATP2C1 ATP5F1A ATP5F1C ATP5F1D ATP5F1E ATP5IF1 ATP5MC1 ATP5MC2 ATP5MC3 ATP5MF ATP5MJ ATP6V0B ATP6V0E2 ATP6V1D ATP9A ATRAID ATRNL1 AURKA AURKAIP1 AVEN AVPR1A B3GAT3 B3GNT2 B4GALT4 B4GALT5 B4GALT7 B4GAT1 BAALC BACE1 BACH1 BAD BAG3 BAG6 BAHD1 BAIAP3 BANF1 BARD1 BASP1 BBS7 BCAP31 BCAS3 BCCIP BCLAF1 BDH1 BECN1 BEGAIN BET1L BEX3 BEX4 BGN BHMT2 BIN1 BIN3 BIRC5 BLCAP BLK BLM BLMH BLTP2 BLTP3B BLVRA BMI1 BMP5 BMPR2 BMX BNIP3 BNIP3L BPGM BRD3 BRD3OS BRD8 BRINP3 BRIX1 BRMS1 BRPF1 BRSK2 BSN BST2 BTAF1 BTG3 BUB1 BYSL C10orf88 C1GALT1C1 C1QA C1QB C2CD3 C2orf68 C3orf18 C5orf15 CA10 CAB39 CABP1 CABYR CACNA1D CACNA2D1 CACNB1 CACNB2 CACNG2 CACTIN CALCOCO1 CALCOCO2 CALML3 CALY CAMP CAMSAP2 CAMTA2 CANT1 CAPN11 CAPN7 CAPZA2 CARD14 CARM1 CASK CASP1 CASP2 CASP4 CASP5 CASQ1 CASS4 CAST CAT CAV1 CBR1 CBR3 CBX1 CBX3 CBX4 CCDC102B CCDC121 CCDC177 CCDC25 CCDC57 CCDC59 CCDC69 CCDC86 CCDC88A CCDC9 CCL4 CCNA2 CCNB2 CCND2 CCNG1 CCRL2 CCT3 CCT4 CCT6A CD151 CD160 CD164 CD209 CD226 CD36 CD40 CD5 CD55 CD68 CD81 CD82 CD8A CDC123 CDC16 CDC20 CDC27 CDC34 CDC42SE1 CDC6 CDCA3 CDCA4 CDCA8 CDH10 CDH16 CDH22 CDH9 CDIP1 CDK1 CDK10 CDK17 CDK2AP1 CDK3 CDK4 CDK5R1 CDK5R2 CDK7 CDKAL1 CDKN1B CDKN1C CDKN2B CDKN3 CDV3 CEBPD CELF3 CELSR1 CEMIP2 CENPA CENPF CENPI CENPM CENPN CEP135 CEP350 CEP57 CERS6 CES2 CETN3 CFAP74 CFH CGRRF1 CHAC1 CHAF1B CHCHD2 CHCHD7 CHD5 CHD7 CHD9 CHERP CHGB CHI3L2 CHM CHMP1B CHMP4A CHMP7 CHRNB1 CHST10 CHST2 CHTOP CIAO3 CIB1 CIDEA CIITA CIRSR CIZ1 CKB CKS1B CLASP2 CLDN7 CLDND1 CLEC5A CLIC1 CLIC4 CLIP4 CLK4 CLSTN3 CLTB CLTC CMA1 CMC2 CMKLR1 CNDP2 CNIH1 CNIH3 CNIH4 CNOT6 CNP CNPY2 CNPY3 CNR2 COA3 COA4 COASY COBL COG4 COL14A1 COL6A3 COL8A2 COL9A1 COLQ COMMD3 COMMD4 COMMD8 COMP COMT COPB2 COPS6 COPS8 COQ10B CORIN CORO1C COX5A COX5B COX6C COX7A1 COX7A2 COX7B COX8A COXFA4L2 CPE CPEB3 CPLANE1 CPNE3 CPSF6 CPSF7 CPTP CRABP2 CRAT CREB1 CREB3L2 CRELD1 CRHR1 CRK CRMP1 CROCC CRTC3 CRYBG3 CRYM CRYZ CRYZL1 CSE1L CSF1 CSF1R CSF3 CSRP2 CSTPP1 CTCF CTDSPL CTF1 CTLA4 CTNNA1 CTNNB1 CTPS1 CTPS2 CTRL CTSB CTSL CUL4B CUTC CXCL6 CXCR3 CXXC4 CYB5R1 CYBA CYBC1 CYC1 CYCS CYP20A1 CYP27A1 CYP2C18 CYP2C9 CYTH2 DAAM2 DAG1 DAP DAPK2 DBF4 DBNDD1 DBR1 DCAF11 DCAF4 DCK DCLRE1B DCPS DCTD DCTN1 DCTN2 DCTPP1 DDHD2 DDIT3 DDT DDX23 DDX24 DDX27 DDX39A DDX46 DDX50 DEK DELE1 DENND2A DENND5A DENR DEPDC5 DFFA DGAT1 DGKA DGKG DGKZ DGLUCY DHCR7 DHDDS DHFR DHX40 DIP2C DIPK1A DIPK2B DKC1 DKK1 DLC1 DLD DLGAP5 DMAC2 DMD DNAAF5 DNAH6 DNAI4 DNAJA2 DNAJB6 DNAJC1 DNAJC10 DNAJC13 DNAJC7 DNAJC8 DNASE2 DNM1L DNMBP DNMT3B DNPEP DNPH1 DNTTIP2 DOC2A DOK4 DPF2 DPH2 DPM3 DPY19L1 DPYD DRAM1 DRC11 DRC9 DRG1 DROSHA DSC3 DTL DTNB DTX3 DTYMK DUSP12 DUSP6 DUSP7 DUSP8 DVL3 DYNC1H1 DYNLL1 DZIP3 E2F4 EBP ECD ECH1 ECHDC3 ECHS1 ECPAS EDEM1 EDN1 EDN3 EED EEF1A1 EEF1AKMT3 EEF1D EEF1E1 EEF2 EFCAB11 EFCC1 EFHD2 EFNB1 EGFL6 EGFR EGLN3 EGR3 EGR4 EHD1 EIF1 EIF2AK1 EIF2B2 EIF2S1 EIF2S2 EIF3B EIF3D EIF3F EIF3G EIF3K EIF4A1 EIF4A3 EIF4E EIF4G2 EIF4G3 EIF5 EIF6 ELAVL2 ELF2 ELK4 ELN ELOA ELOC ELOVL2 ELOVL5 ELOVL6 EMC2 EMID1 EML1 EML3 EMSY EN1 ENAH ENDOG ENDOU ENGASE ENOPH1 ENOX1 ENTR1 EP300 EPHB1 EPRS1 EPS8L1 ERBB2 ERBB4 ERC1 ERCC6L ERGIC3 ERH ERO1A ERO1B ERP29 ESPL1 ESRP1 ETFB ETV3 EVL EXOC2 EXOSC4 EXOSC7 EXOSC8 EXOSC9 EXT1 EXTL1 EYA3 EZH2 F12 F8 FA2H FAAH FABP5 FABP7 FADS2 FAIM2 FAM107A FAM110D FAM131A FAM169A FAM174C FAM216A FAM32A FAM53C FAM8A1 FANCG FARP1 FASTKD4 FAU FBL FBLN1 FBP1 FBXL14 FBXO21 FBXO34 FCER1G FCGR2C FCRL2 FDPS FES FEZF2 FFAR3 FGF12 FGFBP1 FGFR4 FHL3 FIG4 FIS1 FJX1 FKBP3 FKBP8 FKRP FLAD1 FLII FLNC FLT1 FMO3 FN1 FN3KRP FOLR2 FOSB FOXC2 FOXJ2 FOXL2 FOXM1 FOXN1 FOXN3 FPR2 FRG1 FRK FRMPD4 FST FSTL3 FUS FUT3 FXR1 FXR2 FZD1 FZD10 FZD2 FZD3 G0S2 G3BP2 G6PD GAB1 GABARAPL2 GABBR1 GABRA3 GABRA4 GABRD GALE GALK1 GALNT1 GAMT GAP43 GAS2L1 GATB GATD3 GBP1 GBP2 GBX2 GCC2 GCDH GCKR GCLM GDAP2 GDF15 GDI2 GEMIN2 GEMIN4 GET1 GFOD1 GFPT2 GFUS GGCT GGNBP2 GID8 GINS1 GINS2 GIPC1 GJA1 GJA5 GJB1 GJB3 GLB1 GLOD4 GLRX GLRX2 GLUD2 GMEB2 GNA11 GNA12 GNA13 GNAS GNB1L GNB2 GNE GNG11 GNG7 GNL3 GNPAT GNRH1 GOLGA1 GOLGA3 GOLGA4 GOLIM4 GOLPH3 GOLPH3L GPATCH2 GPATCH2L GPD1L GPHN GPLD1 GPN1 GPNMB GPR143 GPR153 GPR157 GPR171 GPR19 GPR4 GPR63 GPRIN2 GPT GPX7 GRAP GRB7 GRHL2 GRHPR GRIK1 GRIK4 GRIN1 GRK3 GRM1 GRPEL1 GRTP1 GRWD1 GSE1 GSS GSTA4 GSTO1 GSTP1 GTF2E1 GTF2E2 GTF2H4 GTF2H5 GTF2IRD1 GUCY1B1 GULP1 GYPC GYS1 GZMA GZMH H1-10 H1-2 H1-3 H2AC13 H2AX H2AZ1 H2BC21 HACD3 HADHA HAT1 HAUS4 HCFC1 HDAC1 HDAC6 HDGF HDLBP HEATR3 HEMK2 HERC3 HES2 HIBCH HIF1A HINFP HIVEP1 HJURP HK1 HLA-DQA1 HLCS HLTF HMG20B HMGB1 HMGB2 HMGCR HMGCS1 HMGN1 HMGN3 HMMR HNRNPA1 HNRNPA2B1 HNRNPAB HNRNPC HNRNPDL HNRNPF HNRNPH1 HNRNPM HNRNPUL1 HOMER1 HOMER2 HOXA11 HOXA2 HOXA6 HOXB2 HOXB3 HOXB5 HOXB7 HOXC6 HOXD10 HOXD3 HPF1 HPGD HPSE2 HRH1 HRH3 HRK HS3ST1 HSD11B2 HSD17B10 HSD17B11 HSD17B14 HSD17B3 HSF2 HSP90AA1 HSP90B1 HSPA14 HSPA2 HSPA4 HSPA8 HSPA9 HSPB3 HSPB7 HSPB8 HSPD1 HSPE1 HTR1E HTR2B HUWE1 HYAL2 HYAL3 IARS2 IBTK ICA1 ICAM3 ICOSLG ID1 IDI1 IER5 IFI16 IFITM2 IFNAR1 IFNGR1 IFRD2 IFT38 IGF1 IGFBP4 IGFBP5 IL10 IL15 IL15RA IL1A IL7 ILK IMMT IMP3 IMPA2 IMPACT IMPDH1 ING2 ING4 INPP5B INSIG1 INSL3 INTS1 INTS15 IPO5 IQGAP1 IQGAP2 IQSEC1 IQSEC2 IRAK4 IRF5 IRF9 ISCA1 ISCU ISOC2 ITGA9 ITGB1 ITGB1BP1 ITGB3BP ITGB5 ITGB7 ITIH3 ITM2A ITM2B ITPR3 ITSN2 JADE2 JAG1 JCAD JHY JPH2 JPT1 JTB JUNB JUND KALRN KANK3 KAT2B KAT7 KBTBD4 KCNA1 KCNA5 KCNB1 KCNH6 KCNJ10 KCNJ15 KCNJ3 KCNJ4 KCNK1 KCNK10 KCNMB1 KCNMB2 KCNMB3 KCNMB4 KCNN3 KCNN4 KCTD7 KDM3A KDM5A KDM6A KDM7A KDM8 KEAP1 KHDRBS1 KHSRP KIAA0319 KIAA0930 KIF14 KIF17 KIF1B KIF20A KIF22 KIF23 KIF2A KIF3B KIF5B KIN KLF3 KLHL12 KLHL22 KLK11 KLK6 KLRF1 KNTC1 KPNA2 KPNA4 KPNB1 KRT10 KRT18 KRT23 KRT8 L3MBTL1 LACTB2 LAIR1 LAMC1 LAMP1 LANCL1 LANCL2 LAPTM4B LARP4 LARP7 LASP1 LATS1 LBR LCK LCMT2 LCP1 LDAF1 LDHB LDLRAD4 LDOC1 LEPR LGALS1 LGALS3BP LGALS4 LGALSL LGI1 LHCGR LIAS LIFR LIG1 LIG3 LILRB2 LIMD2 LIN37 LIN7C LLGL1 LMAN2L LMBR1L LMNB1 LMO1 LNPEP LONP1 LOXL2 LPAR2 LPCAT1 LPGAT1 LRIF1 LRIG2 LRP1 LRP2 LRP3 LRP8 LRPAP1 LRRC14 LRRC17 LRRC36 LRRC41 LRRC49 LRRC59 LRRC8B LRRC8E LRRFIP1 LSAMP LSM1 LSM3 LSM5 LST1 LTA4H LTBP4 LTBR LUC7L3 LY6E LY86 LYPD3 LYPLA1 LZTR1 MACF1 MAD2L1 MAEA MAGEF1 MAGOH MAGOHB MALT1 MAML1 MAN1A1 MAN2B2 MANBA MANEA MAP1B MAP2K1 MAP2K5 MAP3K2 MAP3K4 MAP3K7 MAP3K7CL MAP3K9 MAP4 MAP4K2 MAP7 MAPK1 MAPK1IP1L MAPK8IP2 MAPK8IP3 MAPK9 MAPKAPK2 MAPKAPK3 MAPKBP1 MARK1 MAST2 MAST3 MAT2A MAT2B MATCAP2 MATN2 MAU2 MAZ MBNL1 MBOAT7 MCM10 MCM2 MCM7 MCMBP MCRS1 MCTS1 MCUB MCUR1 MDC1 MDN1 MEAK7 MECR MED12 MED13L MED17 MED18 MED21 MED23 MED7 MED9 MEGF8 MEIS2 MEPCE MEST METTL18 METTL22 METTL2B METTL9 MFAP3 MFAP5 MFF MFGE8 MFN2 MGRN1 MGST2 MICAL2 MICAL3 MICB MID1IP1 MID2 MIF MILR1 MITF MLX MMADHC MMP2 MMP24 MMP27 MMP28 MMRN1 MMRN2 MMUT MNS1 MOB1A MOB3B MORF4L2 MPC1 MPC2 MPHOSPH9 MPP2 MPPED2 MPRIP MPV17 MPZL1 MRAS MRPL12 MRPL17 MRPL19 MRPL2 MRPL20 MRPL22 MRPL23 MRPL39 MRPL40 MRPL42 MRPL46 MRPL58 MRPL9 MRPS12 MRPS16 MRPS28 MRPS30 MRPS35 MRPS7 MRTFB MS4A1 MSL1 MSMO1 MSN MSRB2 MST1 MSX1 MTA1 MTCH2 MTERF3 MTHFD1 MTHFD2 MTMR12 MTMR2 MTMR3 MTRF1 MTRR MTSS1 MTSS2 MTUS2 MUC5B MVD MVP MX1 MXRA7 MYCBP MYCT1 MYH14 MYL12A MYL12B MYL4 MYL5 MYL6B MYLK3 MYO15B MYO16 MYO1C MYO1E MYO5A MYO6 MYOT MYT1 N4BP2L2 N4BP3 NAA10 NAA50 NAAA NABP1 NACA NADSYN1 NAE1 NALF1 NANS NAP1L1 NAP1L3 NAPA NAT1 NBEAL2 NBL1 NCAPG2 NCAPH NCK1 NCKIPSD NCOA4 NCR3 NDOR1 NDUFA1 NDUFA3 NDUFA9 NDUFB11 NDUFB3 NDUFC1 NDUFS2 NDUFS3 NDUFS8 NEB NECAP1 NECTIN2 NECTIN3 NEDD4 NEK11 NEK2 NELFB NENF NEO1 NETO2 NEUROD6 NF2 NFAT5 NFE2L2 NFE2L3 NFIB NFIX NFKBIA NFKBIB NFKBIL1 NFX1 NFYC NHERF2 NHP2 NID1 NIF3L1 NIPAL3 NIPSNAP1 NIT2 NKRF NKX3-1 NME4 NME5 NME7 NMI NMNAT2 NMT1 NNAT NNT NOCT NOD1 NOL8 NOL9 NOP10 NOP2 NOP56 NPC2 NPEPL1 NPLOC4 NPM3 NR2E1 NR2F6 NR3C2 NR6A1 NRAS NRDE2 NRG1 NRGN NRIP3 NRXN1 NSA2 NSD2 NSF NSMAF NSMCE4A NSUN3 NT5M NTAN1 NTF3 NTHL1 NUCKS1 NUDC NUDCD3 NUMA1 NUP107 NUP205 NUP37 NUP54 NUP62CL NUP85 NUP88 NUP93 NVL NXF3 NXPH3 OCRL ODC1 OGA OGDHL OGG1 OIP5 OMD OPA1 OPLAH OR12D2 ORAI2 ORC5 ORMDL2 OSBPL3 OSBPL9 OSER1 OSGEPL1 OSGIN2 OVOL1 OXA1L OXSM P2RX1 P2RX7 P2RY2 P4HA1 PA2G4 PAAF1 PABPC4 PACC1 PACS1 PACS2 PAFAH1B3 PAICS PAIP1 PAK5 PAN2 PANK2 PANX1 PAPOLA PAPSS2 PAQR6 PARL PARN PARP1 PARP11 PARP2 PARP3 PARPBP PBK PCBD1 PCBP2 PCDHB3 PCDHB6 PCLAF PCMT1 PCNA PCNX2 PCTP PCYOX1L PCYT1A PDCD10 PDCD11 PDCD1LG2 PDCD4 PDE1C PDE5A PDE6B PDE7B PDGFC PDGFRA PDHA1 PDK1 PDK3 PDLIM2 PDLIM4 PDPN PDS5A PDXDC1 PDZD7 PEG10 PELI1 PEX1 PEX14 PEX2 PFAS PFDN2 PFDN6 PFKFB1 PFKL PFN1 PGM1 PGM5 PGPEP1 PGRMC1 PGS1 PHB2 PHC2 PHF1 PHGDH PHLDA2 PI4K2A PIAS2 PIGC PIGG PIGL PIGQ PIK3C2B PIK3CA PIK3R4 PIKFYVE PIP4K2B PIR PITRM1 PKN1 PKP2 PLA2G2A PLA2G4A PLA2R1 PLAAT3 PLAAT4 PLAC8 PLAGL2 PLBD1 PLCG1 PLCH1 PLCH2 PLEKHA6 PLEKHB2 PLEKHM1 PLEKHM2 PLEKHO2 PLK1 PLK2 PLK4 PLLP PLOD3 PLPP3 PLVAP PML PNKP PNMA1 PNPLA4 POFUT1 POGLUT2 POLA1 POLA2 POLD1 POLD2 POLG POLG2 POLR1C POLR2A POLR2D POLR2F POLR2I POLR2L POLR3C POLR3D POLR3G POLR3K POLRMT POP5 POP7 POR POU2AF1 POU3F1 PPA2 PPIF PPIH PPIP5K2 PPP1CA PPP1CB PPP1CC PPP1R11 PPP1R12A PPP1R13B PPP1R16B PPP1R17 PPP1R3A PPP2R2A PPP2R3A PPP2R3C PPP2R5A PPP2R5E PPP3CA PPP4C PPRC1 PPT2 PRAF2 PRDM10 PRDX1 PRDX3 PRF1 PRKAG1 PRKG1 PRKN PRMT2IP PRMT3 PRNP PRODH2 PROS1 PROZ PRPF31 PRPF4 PRPF6 PRPS1 PRR5L PRR7 PRRX2 PRUNE2 PRX PSAT1 PSG2 PSIP1 PSMA1 PSMA4 PSMA7 PSMB10 PSMB7 PSMC1 PSMD11 PSMD7 PSMD8 PSMD9 PSME1 PSME3 PSMG1 PSMG2 PSORS1C2 PTBP1 PTDSS1 PTGES2 PTGIS PTGS2 PTMA PTP4A1 PTP4A2 PTPN12 PTPN13 PTPN2 PTPRC PTPRCAP PTPRF PTPRK PTPRN2 PTPRO PTPRU PTPRZ1 PTTG1 PUF60 PUS1 PUS7 PUS7L PVR PXDC1 PXMP4 PXN PYCR1 PYGB PYGL PYROXD1 QDPR QTGAL R3HCC1 R3HCC1L R3HDM1 RAB11FIP2 RAB13 RAB1B RAB27B RAB32 RAB33A RAB38 RAB3GAP1 RAB5A RAB8A RABEPK RABGAP1 RACK1 RAD23B RAE1 RAI14 RALBP1 RALGAPA1 RAMP2 RAN RANBP10 RANBP17 RANBP6 RANBP9 RAP1B RAP1GAP2 RAP1GDS1 RAP2A RAPGEF3 RAPGEF5 RARG RASA1 RASA4 RASIP1 RB1CC1 RBBP5 RBBP7 RBBP8 RBM15 RBM22 RBM26 RBM3 RBM34 RBM38 RBM39 RBM41 RBM5 RBM8A RBPMS RC3H2 RCBTB2 RCC1 RELA RELN REM1 RENBP RER1 RERGL RETREG2 RETREG3 REV1 RFC2 RFC3 RFC5 RFNG RFTN1 RFX3 RFX5 RFX7 RGCC RGP1 RGS1 RGS12 RGS19 RGS6 RHCE RHEB RHOA RHOBTB3 RHOC RIC3 RIDA RING1 RIOK2 RIOX2 RIPK1 RIPOR2 RMDN1 RNASE6 RND2 RND3 RNF126 RNF141 RNF19A RNF208 RNF25 RNF38 RNF39 RNF4 RNMT RNPS1 RO60 ROGDI RORA RORC RPA1 RPA3 RPAP3 RPGR RPH3AL RPIA RPL13 RPL15 RPL17 RPL19 RPL26L1 RPL31 RPL32 RPL35 RPL35A RPL36 RPL37 RPL38 RPL4 RPL41 RPL5 RPL6 RPL7A RPLP0 RPLP1 RPN1 RPP38 RPS12 RPS13 RPS16 RPS17 RPS20 RPS21 RPS23 RPS24 RPS27 RPS29 RPS3 RPS3A RPS4X RPS4Y1 RPS6 RPS6KB2 RPS7 RPS8 RPS9 RRAGB RRM1 RRM2 RRP1B RRP9 RSRC1 RTF2 RTN2 RTN3 RTRAF RUSC1 RUSC2 RUVBL1 RUVBL2 RWDD1 RYR3 S100A13 S100A14 S100A5 S100A8 S100B S1PR5 SACM1L SACS SAMD14 SAMM50 SAMSN1 SAP30L SAR1A SBSPON SCAF8 SCAMP3 SCAMP4 SCARF1 SCCPDH SCD SCG5 SCGN SCN4A SCN7A SCN8A SCNN1D SCP2 SCRIB SCYL2 SDC1 SDF4 SDHA SDHB SEC16A SEC61A1 SEH1L SEMA4A SEMA4D SENP6 SEPHS1 SERBP1 SERINC5 SERPINB13 SERPINB6 SERPING1 SERPINH1 SETD3 SETD5 SEZ6L2 SF1 SF3A2 SF3B1 SF3B3 SF3B5 SFRP5 SFXN1 SGCD SGF29 SGK1 SGK2 SGSM2 SH3BP2 SH3GL1 SH3GLB1 SHB SHFL SHLD2 SIDT2 SIGLEC7 SIGLEC8 SIGMAR1 SIPA1L1 SIRT2 SIT1 SIVA1 SKIC2 SKP1 SLAMF8 SLC11A1 SLC12A6 SLC12A9 SLC14A2 SLC16A5 SLC17A5 SLC1A2 SLC25A1 SLC25A11 SLC25A15 SLC25A3 SLC25A38 SLC25A46 SLC25A5 SLC25A6 SLC27A3 SLC27A5 SLC28A3 SLC2A11 SLC30A1 SLC34A2 SLC35A5 SLC35F6 SLC37A4 SLC38A12 SLC39A14 SLC44A4 SLC4A3 SLC52A2 SLC6A8 SLC75A1 SLC7A1 SLC7A10 SLC7A11 SLC7A4 SLC7A5 SLC8B1 SLC9A2 SLC9A7 SLC9A8 SLCO4C1 SLIRP SLIT3 SLK SLPI SMAD4 SMAD7 SMAGP SMARCA2 SMARCA5 SMARCD1 SMC3 SMC4 SMG1 SMG8 SMG9 SMNDC1 SMO SMPD2 SMS SMUG1 SMURF2 SNAPC1 SNAPC4 SNAPC5 SNCG SNF8 SNRNP200 SNRNP40 SNRPA SNRPA1 SNRPB2 SNRPD1 SNRPD3 SNRPE SNRPF SNRPN SNW1 SNX17 SNX24 SNX3 SNX6 SOAT1 SOCS2 SOD1 SOD2 SOD3 SON SORD SORL1 SOX13 SOX2 SOX21 SOX9 SP1 SPAG16 SPAG5 SPAG9 SPATA20 SPATS2 SPDEF SPDL1 SPG21 SPHK1 SPI1 SPIN1 SPOCK1 SPOUT1 SPR SPRING1 SPTAN1 SPTBN5 SPTLC1 SPTLC2 SQLE SQSTM1 SRD5A1 SRF SRGN SRM SRP72 SRPK2 SRPK3 SRPX SRRT SRSF11 SRSF3 SRSF6 SRSF7 SS18L2 SSBP2 SSR1 SSRP1 SST SSX7 ST3GAL1 ST3GAL2 ST6GAL1 ST7 STAC STAMBP STARD5 STAT6 STEEP1 STIL STK11 STK17A STK17B STK4 STMN1 STN1 STS STUB1 STX10 STX12 STX17 STX4 STX8 STXBP5L STXBP6 STYK1 SUB1 SUCLG2 SULF1 SULT1E1 SUPT20H SUPT4H1 SUPT6H SUPV3L1 SUSD4 SUSD5 SUV39H1 SUZ12 SYK SYNCRIP SYNE2 SYNGR1 SYNJ2 SYNRG SZT2 TACC1 TACC3 TADA3 TAF1 TAF6L TAF9B TAP1 TARDBP TARS2 TAS2R16 TASOR TAX1BP1 TBC1D10B TBC1D16 TBC1D17 TBC1D19 TBC1D2 TBC1D4 TBC1D5 TBC1D8B TBCA TBCB TBCC TBCD TBK1 TBL1X TBL3 TBP TBX1 TBX3 TBX5 TCERG1 TCIM TCN1 TCP1 TDRKH TEAD3 TECR TEF TEK TENT5A TEP1 TES TEX30 TFAP2A TFAP4 TFF3 TFG TFIP11 TFPI TFPI2 TGFB1I1 TGM2 THADA THBS3 THEMIS2 THG1L THOC7 THOP1 THUMPD2 THY1 TIE1 TIMELESS TIMM17A TIMM17B TIMM9 TIMP3 TINAGL1 TIPARP TIPIN TK1 TK2 TLCD3A TLE1 TLE3 TLK1 TM2D3 TM6SF1 TM9SF2 TM9SF3 TMBIM4 TMBIM6 TMCO1 TMED10 TMED2 TMED3 TMED9 TMEM109 TMEM11 TMEM115 TMEM144 TMEM147 TMEM160 TMEM168 TMEM184B TMEM204 TMEM243 TMEM258 TMEM38B TMEM50A TMEM59 TMEM62 TMEM94 TMEM97 TMPO TMSB10 TNFAIP6 TNFRSF10B TNFSF14 TNIP1 TNK1 TNK2 TNN TNS1 TOMM34 TOMM70 TOP2A TOR1A TP53 TP73 TPD52 TPI1 TPM1 TPR TPRKB TPX2 TRA2A TRA2B TRAF1 TRAF4 TRAP1 TRAPPC10 TRAPPC13 TRAPPC3 TREM2 TRIB3 TRIM15 TRIM26 TRIM28 TRIM3 TRIM31 TRIM32 TRIM44 TRIM46 TRIM52 TRIP12 TRIP13 TRMO TRMT112 TRO TRPC6 TRPM2 TRPS1 TRPV4 TSC2 TSEN2 TSG101 TSLIG3A TSNAXIP1 TSPAN13 TSPAN2 TSPAN3 TSPAN4 TSPYL4 TTC4 TTYH1 TUBA1A TUBA1B TUBA8 TUBB TUBB3 TUBB4A TUBB4B TUBB6 TUBD1 TUBG1 TUBG2 TUBGCP3 TUG1 TULP4 TXK TXLNA TXN TXN2 TXNL4A TXNRD1 TYMP TYMS TYROBP U2AF1 U2AF2 UAP1 UBA52 UBA7 UBAP1 UBE2A UBE2C UBE2L3 UBE2S UBE2V2 UBE2W UBE3C UBIAD1 UBL3 UBL5 UCHL5 UCN UFC1 UFL1 UIMC1 UNC119B UNC5B UPB1 UPF2 UPF3A UPF3B UQCR10 UQCRC1 UQCRC2 UQCRFS1 UQCRH UQCRQ URM1 UROS USF2 USP10 USP18 USP2 USP21 USP22 USP25 USP27X USP33 USP39 USP49 USP7 UTP20 UTP3 UTP6 UVRAG VAPA VAPB VAT1 VAV2 VDAC1 VDAC2 VEGFA VIM VIPAS39 VIPR1 VKORC1 VOPP1 VPS13D VPS26A VPS4A VPS4B VPS52 VPS53 VRK1 VTI1B VTN WAC WASF2 WASHC4 WBP2 WDCP WDR12 WDR3 WDR33 WDR41 WDR43 WDR46 WDR76 WFS1 WIPF2 WIZ WNT11 WNT4 WNT5B WRAP53 WSB2 WWC3 WWP2 XAF1 XCL1 XPO1 XPO6 XPO7 XRCC5 YARS1 YBX1 YBX3 YEATS2 YIPF3 YKT6 YME1L1 YOD1 YTHDF2 ZBP1 ZBTB14 ZBTB22 ZBTB3 ZBTB38 ZC2HC1C ZC3H11A ZC3H12A ZC3H4 ZCCHC10 ZDHHC14 ZDHHC18 ZDHHC6 ZFP2 ZFP30 ZFP36 ZFP36L1 ZFP37 ZFPM2 ZFTRAF1 ZHX2 ZKSCAN3 ZMYM3 ZNF10 ZNF124 ZNF135 ZNF154 ZNF217 ZNF225 ZNF248 ZNF268 ZNF277 ZNF280D ZNF304 ZNF32 ZNF329 ZNF334 ZNF34 ZNF354A ZNF391 ZNF395 ZNF408 ZNF428 ZNF44 ZNF442 ZNF500 ZNF506 ZNF529 ZNF550 ZNF557 ZNF574 ZNF667 ZNF669 ZNF696 ZNF710 ZNF750 ZNF768 ZNF821 ZNF839 ZNHIT3 ZNRD2 ZSCAN9 ZSWIM1
